Gene lists read by software from the paper's tables and supplementary files (Rummagene). Names were converted to human gene symbols, whatever the organism studied; row order is not kept.

Genes (17): RREB1, VGLL4, DLL1, TRIM27, CIZ1, FOXP1, PRDM16, GPR85, PRR23C, FNDC3B, FLRT2, IGF1R, SMYD4, RPS6KA2, CUX1, COL25A1, EBF4
Column: 41598_2019_Article_46930.nxml--Gene
Caption: Next, the 1,**3**  Adjacent sites (3 or more) on the same gene among the selected CpG sites (N = 1,309) with methylation levels associated with HIV after adjustment for age, sex, and cell type proportion, sorted by chromosome and positionPRDM16VGLL4FOXP1FOXP1;MIR1284PRR23CFNDC3BVWA5B2;MIR1224COL25A1RREB1TRIM27RPS6KA2DLL1CUX1GPR85CIZ1FLRT2IGF1RSMYD4EBF4

Paper: PMC6642153
